Paper: PMC12532571
Source: Rummagene, which extracts columns of genes from supplementary tables. Genes are given as human symbols even where the study used another organism, and not in the table's order.

Column: 41551_2025_1400_MOESM1_ESM.pdf-12-Marker
Genes (11): CD274, CD4, CD69, CD86, CD8A, FOXP3, ITGAM, ITGAX, MRC1, PECAM1, PTPRC

Column: 41551_2025_1400_MOESM1_ESM.pdf-14-Marker
Genes (5): CD4, CD44, CD69, CD8A, SELL
